Paper: PMC9039777
Source: Rummagene, which extracts columns of genes from supplementary tables. Genes are given as human symbols even where the study used another organism, and not in the table's order.

Column: BMRI2022-4919111.nxml--Cancer
Caption: and subclonal mutations which affected more than 5 patients (see Materials and Methods, Supplementary **Table 1**)  Univariate and multivariate analysis of the prognostic clonal and subclonal mutations in GBM and LGGHR (95% CI)GBMIDH1EPPK1CD163L1DNAH5AHNAKAHNAK2LGGEGFRCICPTENRYR2Subclonal mutation vs. WTNF1FLG
Genes (12): EGFR, FLG, EPPK1, NF1, IDH1, CD163L1, CIC, DNAH5, RYR2, PTEN, AHNAK, AHNAK2

Column: 4919111.f3.docx-0-gene2
Caption: Supplementary Table 2: the dysregulated ceRNA networks driven by risk subclonal mutations in GBM and LGG  Click here for additional data file
Genes (63): PPM1H, NAV2, PAWR, NIPAL4, GXYLT1, PSD3, MID1, DSP, MYO1E, LRP2, ALDH5A1, TGFB2, WNT10B, AFTPH, TRIM59, PCNX1, PLXDC2, NEK9, TMED7-TICAM2, TP53BP2, CREG1, LYPD6, DCBLD2, DTWD2, TMEM170A, SCN2B, NEO1, GPR137B, ZMAT3, GOLM2, GAB1, EFNA5, MET, HGF, C2orf72, CELSR1, KIAA1671, SEMA6D, ITPKA, DKK1, HMGA2, VTI1B, SYT15, ENDOD1, RHOF, SLC5A3, SUDS3, SAT1, ROCK2, TMTC1, SV2B, RBM20, RNF213, SLAMF1, FSTL5, MTX3, SLCO3A1, CHD5, PIK3C2A, DIPK2A, GALNT4, F2RL1, SH2D4A

Column: 4919111.f3.docx-1-gene2
Caption: Supplementary Table 2: the dysregulated ceRNA networks driven by risk subclonal mutations in GBM and LGG  Click here for additional data file
Genes (684): BASP1, WDR11, FAHD1, PALM2AKAP2, RNF4, PRKAR2B, MED28, ZNF521, PIGG, AIG1, VCAN, TSN, USP33, PIP4K2B, FAM117A, RPAIN, ALG10B, SNX4, ST3GAL2, CNOT8, SYNE2, SLCO5A1, NFIL3, TACC2, CALM1, DIP2A, HERC6, CTDP1, RP2, PITPNA, ZC3H18, GGNBP2, PHF12, PPAT, TMOD2, SLC35F5, SYS1, WDR20, LRPPRC, SPG11, TRAF3, BAZ1B, PELO, ST6GALNAC3, CBX1, TXNRD1, WASF1, MRPL45, MOV10, MTPN, GABPB1, TLE3, NAB1, ST8SIA4, WWC3, HERPUD2, SALL1, DNAJC10, TRIO, BCOR, PPP3CB, DDX21, MAPRE2, BEX3, LSS, ELK4, LARS1, PNN, EP400, KIAA1217, PDE4D, PPP6R1, ARHGEF2, FAS, CAMTA2, FAM110B, TMEM237, KLF7, C4orf46, KHDC4, MTF1, MATCAP1, USP6NL, OGFRL1, ZNF780B, PLSCR4, ZFP14, MYO9A, PPP3R1, CBLL1, CEP290, MINK1, ZNF189, HOOK1, LYN, COL12A1, EIF2A, CHD4, RAB11FIP3, C20orf204, RCL1, MRPL32, LLPH, ATAD2B, SUOX, ASPH, SND1, ZNF239, C6orf120, GLI2, MTPAP, EPS8, ZNF75D, NOB1, SIPA1L2, HIPK3, C9orf85, TBPL1, CEP350, FOXF2, ASB9, RAB7A, EPM2AIP1, DHX29, EXOSC9, SLC23A2, MAP3K1, PPP2R2A, IRF1, ARHGAP42, ANKRD12, ATG13, PRDM5, TJP1, LRCH1, AP1S2, SCD5, UBE2O, SRPK2, PRPF38A, ZNF512, HACE1, BTBD1, TSHZ1, MKRN3, TGFBR3, CDKN1A, NCKAP1, SAFB2, CDCA2, ADO, TBCE, CTSA, SRSF6, IK, FGD6, TMEM9B, GALNT10, IL6ST, TSPAN14, SPTBN1, CGGBP1, GAK, MCL1, YIPF6, ZDHHC9, TMEM170B, GPRASP3, DCP2, EHMT2, HERC4, CLASP2, CPSF2, MANEAL, ATP9A, ZNF879, PTPN23, MAD2L1, NAA30, BNIP2, SCAMP1, TDP1, TIGD1, GRB2, VPS45, MLXIP, CYFIP2, HECTD1, FSAF1, HERC1, PANK3, SLITRK5, PAPSS2, LIFR, EPDR1, SHMT1, RANBP10, UBQLN4, SPECC1L, NCOA6, SLC9A8, DCAF17, NCOA4, YME1L1, RFX5, FRMPD4, VPS33B, INCENP, SGPL1, CCDC32, PIGQ, ECPAS, SEC24C, PRMT3, CMPK1, GALNT4, PRKAR2A, SORL1, COX15, ELOC, ARMC1, ISCA1, CCNYL1, IFT46, STX17, SAP30L, E2F6, DNAJB5, VIRMA, NOMO3, SDHD, ORC2, ARV1, ABCG1, TUBB3, TXNL1, RAB40C, KCTD3, LYST, PIAS1, NDRG3, DDIT4, RNF122, UBLCP1, GLRB, TANC1, MAP3K13, ZNF529, EYA1, LYRM7, DDX6, PARD6B, OLFM1, NCS1, COG2, THEM4, ZNF776, SNAPIN, TUBGCP5, PRRX1, NDFIP1, SLC30A6, FAT4, TMEM64, SZT2, TGFB2, PRRC2C, SPOPL, DIAPH1, SUPT16H, TBC1D5, KIAA0753, SDCCAG8, SYDE2, FGFR1OP2, TDRD7, TMEM245, TTC7A, RAB1A, CCNDBP1, AFDN, PIP4P2, KLF5, DEGS1, DCUN1D1, PPM1D, WWTR1, PUM1, CYP26B1, PSIP1, FLVCR2, TET2, FHIP2A, LIMK2, LDLRAD3, ARL6, SOCS4, BEND4, PLA2G12A, DAPK1, CTDSP2, SUZ12, TNIP1, ZC3H7B, CIITA, SDCBP, NIF3L1, DLG5, WNT7B, CD2AP, TMEM268, ITFG1, GABPA, GOLM2, RAB5B, ATG10, MRPL3, HSDL1, LMO7, PLRG1, PISD, BRCA1, EHD1, HNRNPU, MAGEF1, MBD1, GRIK2, FAM168B, SON, ENAH, ANKHD1, CMTM8, SNTB2, RPL15, ATP8B1, CARD8, STAG2, TLL1, EXOC2, IPCEF1, SNPH, SFXN5, DEF8, SOX4, DCAF5, GLMN, EIF2B2, CLTA, VHL, PDE4A, PRR3, ANKH, SEC61A1, ZBTB4, C5orf15, RUNDC1, AKAP1, CLOCK, DNAJC16, AKAP12, S100PBP, PCDHA6, DTX3, DNAJC3, THRB, RSBN1, ACOX1, WDR26, FBXO21, ERCC5, STARD7, ADAMTS20, PNPT1, GALNT13, ATP6AP2, LRRN1, HPS3, JAK2, ATE1, PAN2, TCF12, NPTN, MTX3, HSD17B4, ZNF10, PIKFYVE, EIF5, FASTKD5, ACADSB, PLEKHF2, SYAP1, RAP1B, TLE4, CPNE2, AMMECR1L, ATF7, ATF2, PAICS, FBXO48, ZNF708, ERGIC2, NUAK1, MRPS14, NRP2, BPTF, MYH10, HIBCH, VAT1, MTF2, CHD6, MMGT1, POLR1E, MYOF, AQR, P4HA2, GNPDA2, PELI2, EIF4B, ARL1, SLC3A1, UBR1, SPATA7, ATG5, ZNF585B, DMXL2, SGCB, EXOC3, TMED4, PSMD9, ELK3, TMEM121B, RAPGEF6, GRIP1, RLF, GFOD1, MTSS2, TMPPE, CNOT4, RANBP9, CDK13, NUP153, SNW1, ZNF799, ZNF883, PLEKHM1, PXMP4, PRR14L, FCHSD2, SRGAP1, RAE1, CTSF, JRKL, HMCN1, RB1, ASAH2B, TLX1, ZNF300, SKI, SNX12, PGBD5, DHX36, NEUROD1, ZDHHC3, TRIM26, SRSF3, CLNS1A, RPF1, FADS1, SLC35F1, YY1, KAT7, ZNF460, FBXW7, SLC1A1, CCDC127, THAP5, C6orf89, PPP1CC, PKIA, PCMTD2, ZNF639, ACTB, TRIM8, HIRA, TMEM140, MAP4K4, BUB3, SLC1A2, UBR5, SREBF2, EAF1, NFXL1, COBLL1, ARMC10, ADAMTS5, COL4A1, EXOC8, SCN8A, CLTC, ATAD1, AKAP11, SLC40A1, NDEL1, EPC2, NCOA1, CORO1C, GPR107, EIF4E, LRRC58, THSD7B, SMAD3, NFU1, ASNSD1, SLC9A6, PTGR3, QSOX2, AMPH, RAD50, SHPRH, ANKRD40CL, ALKBH1, SPPL3, ITGB8, KCTD20, RFK, WDR5B, KRIT1, RPL14, DNAJC5, ITSN2, MAP3K2, DCTN2, ZNF487, ATP6V1B2, MET, UBE2Q1, CDIPT, RPS6KB1, TOP1, PICALM, CHCHD4, KLF10, CDK7, CSGALNACT2, TRIP12, LCORL, UBN2, G3BP1, ZNF676, ELF2, SMTNL2, UBE2H, DENND5B, VAPB, QTRT2, VPS11, ARPC1A, GOSR1, SEC23A, GSK3B, CASP3, ZCCHC9, KLHL15, IQGAP2, ZNF443, C18orf21, ARHGEF12, IFT38, RNMT, HDAC4, RAI2, AFAP1L1, ITGAV, SBNO1, TPMT, LIF, IGDCC3, OTUB2, CD24, USP10, RLIG1, PPP2R5E, WIZ, ZNF614, PPP1CB, CRKL, CYRIB, METTL3, LPP, ZFX, AGGF1, HSD17B11, COP1, KDM5A, DAGLA, THAP2, NOP56, KIAA0232, SRSF10, FRYL, ARHGEF3, PPFIBP2, MYO1B, ZNF223, PCDHAC1, ZNF804A, AKAP13, DLG2, VANGL2, DLD, PANK1, LHFPL4, RGL1, ZNF793, TBX3, CPEB4, DERL1, HBP1, GLS, NRP1, RAB11FIP4, RCOR1, YWHAZ, LIX1L, GM2A, ERLIN2, PRDM12, JAKMIP2, TOGARAM2, TRPM7, REEP1, BCAP29, FOXP2, RPL4, CCDC120, ASAP1, RSF1, UQCRC2, NSF, CBLB, FBXO3, MAP3K14, NIN, CLCN6, ZFR, RBM22, BTD, FLVCR1, LCMT2, SLTM, SRSF12, GOLGB1, FASN, ITPR1, SRFBP1, ABHD4, ZNF362, PIGS, ZNF701, PCDHAC2, SLC11A2, LDOC1, ANAPC7, DOK4, ZNF597, ZNF711, FCF1, SPAST, RTN4, TCEANC, ZNF655, UBE2I, USPL1, YES1, PAFAH1B1, GTF3C1, FBXO22, ERG28, PMAIP1, ATP2B4, SRSF4, OAT, ATP6V1H, SECISBP2
